Gene lists read by software from the paper's tables and supplementary files (Rummagene). Names were converted to human gene symbols, whatever the organism studied; row order is not kept.

Genes (17): ATP6V0A1, ATP6V0A2, ATP6V0B, ATP6V0C, ATP6V0D2, ATP6V1A, ATP6V1C1, ATP6V1D, ATP6V1F, ATP6V1G1, ATP6V1G2, ATP6V1H, CDKN1A, HOXA10, HOXA7, POU3F2, SHOX2
Column: mmc1.xlsx-Suppl_Table_8-Suppl_Table_8_Assays_used_for_gene_expression_analysis_TaqMan_chemistry
Caption: Supplementary material 1

Genes (23): AKT1, ATRX, BRAF, EGFR, ERBB2, IDH1, KDR, KIT, KRAS, MAP2K1, MET, MSH6, NF1, NOTCH1, PDGFRA, PIK3CA, PIK3R1, PTEN, SMO, SRC, STK11, TERT, TP53
Column: mmc1.xlsx-Suppl_Table_9-Unnamed_7
Caption: Supplementary material 1

Genes (22): ATP6V0A1, ATP6V0A2, ATP6V0A4, ATP6V0B, ATP6V0C, ATP6V0D1, ATP6V0D2, ATP6V0E1, ATP6V0E2, ATP6V1A, ATP6V1B1, ATP6V1B2, ATP6V1C1, ATP6V1C2, ATP6V1D, ATP6V1E1, ATP6V1E2, ATP6V1F, ATP6V1G1, ATP6V1G2, ATP6V1G3, ATP6V1H
Column: mmc1.xlsx-Suppl_Table_10-Suppl_Table_10_Comparison_of_V-ATPase_genes_espression_in_LGG_IDHwt_and_GBM_cases_from_TCGA_training_set
Caption: Supplementary material 1

Paper: PMC6441867
